Paper: PMC11467662
Gene lists read by software from the paper's tables and supplementary files (Rummagene). Names were converted to human gene symbols, whatever the organism studied; row order is not kept.

Column: fgene-15-1442759.nxml-TABLE_2-Analysis
Genes (23): KRT74, RGS5, PLXNB1, APLN, SERPINB13, CLDN3, P4HTM, TCF4, CLCA2, SLC44A4, COL25A1, CERS3, POGLUT3, CC2D1A, KRT5, KCNAB1, CALML3, TMC5, EBF2, DSC3, FAM241A, ARHGAP39, DSG3
